Paper: PMC7598153
Source: Rummagene, which extracts columns of genes from supplementary tables. Genes are given as human symbols even where the study used another organism, and not in the table's order.

Column: biomolecules-10-01355.nxml--Interaction_Partner
Caption: D2-R [79] was performed as previously described [80,81] and obtained the results presented in **Table 2**  The bioinformatics approach-informational spectrum method (ISM) analysis of interaction partners of the third cytoplasmic loop (ICL3) of the D2-R. A lower signal to noise S/N ratio suggests a lower interaction affinity between tested protein partnersGlutamate, NMDA (NR2B)Par-4Protein 4.1NFLN-ADATGα i/z/oCaMNSFSpinophilinPredicted Interaction PartnerCGATTRAPPC9PREB
Genes (8): FLNA, TRAPPC9, SLC6A3, NSF, SLC18A1, PAWR, PREB, CALM3
